Paper: PMC12670804
Source: Rummagene, which extracts columns of genes from supplementary tables. Genes are given as human symbols even where the study used another organism, and not in the table's order.

Column: 40104_2025_Article_1299.nxml-Table_1-Gene
Genes (18): AHCYL1, ALKBH5, BHMT, CD36, FABP3, FASN, FTO, GNMT, LIPE, LPL, MAT2B, METTL14, METTL3, SCD, SLC6A12, WTAP, YTHDF1, YTHDF2

Column: 40104_2025_Article_1299.nxml-Table_2-Protein
Genes (12): AHCYL1, ALKBH5, BHMT, FTO, GNMT, MAT2B, METTL14, METTL3, SLC6A12, WTAP, YTHDF1, YTHDF2
